Paper: PMC4777381 (part 2 of 2)
Gene lists read by software from the paper's tables and supplementary files (Rummagene). Names were converted to human gene symbols, whatever the organism studied; row order is not kept.

Column: pone.0150624.s007.xlsx-AD_textmining-ARC
Caption: differential expression analysis of AD patients and 523 genes from published literature reports (see **S4 Table**)  Alzheimer’s disease related genes.The AD related genes are determined by differential expression analysis and text-mining annotation.(XLSX)  Click here for additional data file
Genes (520): A2M ABAT ABCA1 ABCA2 ABCA7 ACE ACHE ACTA2 ADAM10 ADAM12 ADAMTS20 ADAMTS9 ADGRL1 ADGRL2 ADRA1A ADRA1B ADRA1D ADRA2A ADRA2B ADRA2C ADRB1 ADRB2 ADRB3 AFF1 AGER AGT AIFM1 ALB ALDH2 ALDH5A1 ALPK3 AMPH ANKRD55 ANO4 AP2A2 APBB1 APBB2 APBB3 APLP2 APOA1 APOA2 APOA4 APOBEC1 APOC1 APOC2 APOC3 APOC4 APOD APOE APP AQP1 AR ARHGAP20 ARHGAP45 ARID1B ATAD2 ATP8A1 ATXN7L1 BACE1 BCAS3 BCHE BCL2 BCL2L11 BCL3 BDNF BECN1 BGN BIN1 BLMH BMP6 BZW2 C3 C5 C9 CACNA1G CADPS2 CALB1 CALHM1 CAMK2A CAMK4 CANX CAPN1 CASP3 CASP4 CASP6 CASP8 CASS4 CCDC134 CCDC50 CCL2 CD14 CD2AP CD33 CD36 CDK2 CDK5 CDK5R1 CDKN2A CDON CEACAM16 CELF2 CETP CFAP45 CFB CH25H CHAT CHL1 CHRM1 CHRM2 CHRM3 CHRM4 CHRM5 CHRNA4 CLMN CLU CNN1 CNR1 CNR2 CNTNAP2 COL25A1 COPS5 CR1 CRADD CRP CSMD1 CST3 CTNNA2 CTNNA3 CTSB CTSD CTSS CXCL10 CXCL12 CXCR4 CYCS CYP11A1 CYP39A1 CYP3A4 CYP46A1 CYP7B1 DCHS2 DHCR24 DICER1 DIP2C DISC1 DLGAP2 DMXL1 DNM1L DOK5 DPYSL2 DRD1 DRD2 DRD3 DRD4 DRD5 DYRK1A DYSF EBP ECE2 ECHDC3 EDIL3 EFNA5 EFR3A EIF2AK2 EIF2AK3 ELMO1 EPC2 EPHA1 EPHA4 ESR1 ESR2 ETS2 EXOC4 FCGR1A FCGR2A FCGR2B FCGR2C FDPS FEM1A FERMT2 FIS1 FMN2 FRMD4A GAB2 GABRA1 GABRA2 GABRA3 GABRA4 GABRA5 GABRA6 GABRB1 GABRB2 GABRB3 GABRD GABRE GABRG1 GABRG2 GABRG3 GABRP GAD2 GAPDH GBA1 GC GLIS3 GLRX GPC6 GRIN1 GRIN2A GRIN2B GRIN2C GRIN2D GRIN3A GRIN3B GRM1 GRM2 GRM3 GRM4 GRM5 GRM6 GRM7 GRM8 GSK3B GSTO1 HBG2 HDAC9 HECW1 HFE HIF1A HLA-DRB1 HLA-DRB5 HMGA1 HMGCR HMOX1 HP HRH1 HRK HS3ST1 HSD11B1 HSPA5 HSPG2 HTR1A HTR2A HTR2B HTR2C HTR3A HTR6 HTR7 HTRA1 HTT ICAM1 IDE IGF1 IL1A IL1B IL6 IL6R INPP5D INS INSR IREB2 ITGA1 ITGA6 KCNC4 KCNV2 LDLR LEMD2 LIMS2 LIPA LIPC LPA LPL LRAT LRP1 LRP3 LRP6 LRP8 LRPAP1 LSS LUZP2 MAN2A1 MAOA MAOB MAPK10 MAPK8 MAPK8IP1 MAPK9 MAPT MEF2C MEGF10 MLN MME MMP1 MMP12 MMP3 MOBP MPO MPP7 MPZL1 MRPL10 MS4A4A MS4A4E MS4A6A MS4A6E MSRA MT-CO1 MT-CO2 MT-CO3 MT-ND1 MTHFD1L MTHFR MTNR1A MTNR1B MTR MTRR MYO16 MYOCD NAE1 NAIP NAT8 NAV1 NCR2 NCSTN NDUFB8 NECTIN2 NEDD4 NEFH NFATC4 NFIB NGF NGFR NKAIN2 NOS1 NOS2 NOS3 NOTCH4 NQO1 NR1H2 NR3C1 NTF4 NTRK1 NTRK2 NTRK3 NUAK1 OBI1 OGG1 OLR1 OPA1 OSBPL10 OSBPL7 PAK1 PAK3 PALM2AKAP2 PARVB PAX2 PAXIP1 PCDH11X PCED1B PCNA PCNX1 PDE3A PDE3B PDE7B PDK1 PENK PHYHD1 PICALM PIK3R1 PITPNC1 PLA2G2A PLAT PLAU PLD3 PLEKHG1 PLG PLPP4 PLTP PMPCB POLB POLN PON1 PON2 PPARA PPARG PPP1R3B PPTC7 PRKACA PRKACB PRKAR2A PRKAR2B PRKCA PRKCB PRKCE PRKN PRNP PSAP PSEN1 PSEN2 PSMA1 PTEN PTGS2 PTK2B QPCT RAN RANBP9 RCAN1 RCC1 RELA RELN RFC3 RIMBP2 RIN3 RNFT2 RPS3A RPS6KB1 RRAS2 RTN3 RTN4R RXRB S100A7 SAP30L SASH1 SCARB1 SCD SCG5 SCN1A SEC11C SELENOP SERPINA1 SERPINA3 SIRT1 SLC1A2 SLC1A3 SLC24A4 SLC28A1 SLC2A1 SLC2A2 SLC2A3 SLC2A9 SLC30A3 SLC4A1AP SLC4A8 SLC5A7 SLC6A2 SLC6A3 SLC6A4 SLC6A6 SLC7A2 SLC9A9 SLCO2A1 SMPD1 SNCA SNCB SOAT1 SOD1 SOD2 SORL1 SP6 SPON1 SPTLC1 SPTLC2 SQSTM1 SREBF1 SREBF2 SRF SRPK2 ST18 STAT3 STIP1 STK11 STK24 STK32B STUB1 STX2 SYNJ1 SYP SYVN1 TAGLN TF TFCP2 TGFB1 TGFBR2 TGM1 TGM2 TGM6 THY1 TIMP1 TIMP3 TLR4 TNF TOMM40 TP53 TP73 TPH1 TREM2 TREML2 TRIP4 TSPAN13 TSPO TTLL7 TTR TUBA8 TUBB TXN UBB UBQLN1 UBXN4 UCHL1 UTS2B VAT1L VDR VEGFA VLDLR VPS13B VSNL1 WASF1 XIAP ZCWPW1 ZNF224 ZNF320 ZNF592

Column: pone.0150624.s004.xlsx-aging_related_DNA_methylation_sites-symbol
Caption: least three regions at a cutoff of |r| > 0.3 (see Table 1 and **S1 Table**)  The list for aging related genes.The aging related genes were determined by finding genes with age-correlated gene expression and DNA methylation.(XLSX)  Click here for additional data file
Genes (1031): ABCA3 ABCA5 ABCC3 ABHD14A ABHD5 ABTB1 ABTB2 ACADL ACADS ACKR1 ACOT11 ACOT12 ACOT4 ACSL1 ACSL6 ACTA1 ACTG1 ACTL6B ACTRT2 ADAMTSL4 ADCY5 ADCY7 ADGRA1 ADRA2C ADRB1 AFAP1 AFF1 AFG3L2 AJAP1 AKAP13 AKR1C3 ALDH1A2 ALDH1A3 ALKAL1 ALOX5 ALPK3 ALX4 AMN ANTKMT AP1S1 AP2S1 APBA2 APOA2 APOA4 AQP10 ARFGAP1 ARFGAP3 ARHGAP24 ARHGAP8 ARHGEF11 ARL1 ARMC2 ARSD ART5 ASPSCR1 ATAD3C ATL1 ATOH1 ATP1A1 ATP5ME ATP6V0C ATP8A2 AURKB AXIN1 B3GALT2 B3GALT6 B4GALT6 BANK1 BCAT2 BCL11A BCO1 BGLAP BHLHE22 BHMT BHMT2 BIK BMP7 BMP8A BMPER BNC1 BOC BRDT BRF1 BTBD2 BTG4 C1orf115 C2 C22orf23 C3orf18 C3orf52 C6orf141 CA13 CACNA1G CACNB4 CACNG4 CACYBP CADM1 CALB1 CALCA CALY CAMK1 CAMP CAMSAP1 CARMIL1 CBFB CBX4 CCDC47 CCDC71 CCL5 CCN5 CCNA1 CCND1 CCNF CCR10 CCT4 CCT6B CD1C CD226 CD300LG CD83 CDCP1 CDH1 CDH12 CDH22 CDH5 CDK5R2 CDKL1 CDKN1A CDKN2A CDKN2B CDX2 CEACAM19 CEBPD CELF6 CELSR1 CENPA CENPH CEP15 CEP41 CFAP20 CFAP45 CHAD CHAF1B CHD5 CHGA CHRNA3 CHRNB4 CIB2 CITED4 CIZ1 CLDN15 CLEC12B CLINT1 CLIP3 CLMP CLTB CLTCL1 CMTM3 CNTNAP2 COG2 COG4 COL14A1 COL1A1 COL5A1 COLEC12 COPS7A CPLX2 CPNE7 CRABP1 CRB3 CREB5 CREG2 CREM CRHBP CRHR2 CRIP1 CRIP2 CRIPTO CRYBB1 CSNK1E CSPG4 CTNND2 CTPS1 CTSH CTSV CUEDC1 CUX1 CX3CL1 CXCL1 CYB561 CYP24A1 CYRIA CYYR1 DAP DAW1 DCDC2 DCHS1 DDAH2 DDHD1 DEGS2 DEPP1 DES DGAT1 DHX32 DKK1 DKK4 DKKL1 DLEC1 DLX1 DLX4 DLX5 DMC1 DMP1 DMRT3 DNAAF1 DNAI3 DNAJB6 DNALI1 DOCK2 DOCK9 DPP4 DPP8 DRC7 DRD2 DSC3 DTL DTX1 DUOX2 DYM DYNLL1 ECEL1 EDARADD EFEMP1 EFEMP2 EGR2 EIF3M ELP6 EME1 EMILIN2 EML1 EML2 EMP1 EMP3 EMX2 EN1 ENTPD8 EPB41L4B EPCAM EPHA2 EPO EPS15 ERCC6 ERG ERRFI1 ESR1 ESR2 ESRP1 ESRP2 ETV1 EVX1 FAABTP FABP5 FAF1 FAM107A FAM120B FAM167A FAM20B FAM217B FAM3B FANCF FARP1 FBLN2 FBN2 FBXO39 FBXO44 FBXO5 FEM1C FEZF2 FGF10 FGFR3 FHIP1B FKBP7 FKBP9 FLI1 FLNB FLT3 FLT4 FN3K FOXA1 FOXA2 FOXB1 FOXC1 FOXD1 FOXD2 FOXD3 FOXE3 FOXF1 FOXG1 FST FUOM FURIN FYCO1 FZD2 FZD9 GABRB2 GAD2 GALNT11 GALNT14 GALR1 GARNL3 GAS2L3 GATA2 GATA3 GATA4 GATA6 GCFC2 GCM2 GCN1 GCNT1 GDF2 GDNF GFI1 GGT1 GGTLC1 GH1 GJB6 GJC1 GLRA1 GLRA3 GLS2 GNA12 GNA14 GP1BB GP9 GPC2 GPD1 GPD1L GPNMB GPR153 GPR157 GPR160 GPR176 GPR25 GPR63 GPR83 GPT GREM1 GRHL3 GRIA2 GRIK5 GRK3 GRWD1 GSC GSDME GSX1 H1-5 H2AC13 H2AC14 H2BC15 H2BC9 H3C10 H3C11 H3C12 H3C6 H3C7 H3C8 H4C11 H4C12 H4C14 H4C5 H4C6 HAND2 HBQ1 HDAC3 HES4 HEY2 HEYL HHATL HHEX HHIP HIF3A HMG20B HMGA2 HOXA10 HOXA11 HOXA13 HOXA4 HOXA5 HOXA9 HOXB13 HOXB4 HOXB6 HOXB8 HOXB9 HOXC10 HOXC11 HOXC4 HOXC9 HOXD10 HOXD11 HOXD12 HOXD13 HOXD8 HOXD9 HPS4 HRH3 HS3ST2 HS3ST3A1 HS3ST3B1 HSD11B2 HSPA2 HTR3A HTR5A HTR7 HTRA2 ICAM5 ICMT ID4 IDH1 IFNA13 IGF2BP1 IGFBP7 IL15 IL1RAP IL4R IMPACT IMPDH1 INA INHBA INSM2 IRAK3 IRF8 IRX4 IRX5 ISL1 ISM2 ITGB3BP ITSN2 IZUMO1 JAKMIP1 JUP KANK1 KANSL1 KBTBD7 KCNA5 KCNA6 KCNB1 KCNB2 KCNC1 KCNC2 KCNC3 KCNC4 KCNE1 KCNG1 KCNG3 KCNK12 KCNK17 KCNK5 KCNMB2 KCNQ1 KCNS3 KDF1 KDM3A KDR KHDRBS2 KIAA0319L KIF14 KIF17 KIFAP3 KIFC2 KIT KLC2 KLF10 KLF14 KLF2 KLF3 KLHL1 KNL1 KRT18 KRT19 KRT82 KRT86 LAMA1 LAMA3 LAMB3 LDHD LEFTY1 LEP LGALS3 LHCGR LHFPL5 LHX1 LHX2 LHX4 LHX5 LIME1 LIPG LMX1A LMX1B LOX LOXL2 LPAR2 LPCAT2 LPL LRRC3 LRRC39 LRRC57 LRRC75A LSMEM2 LTBP3 LYST MAB21L2 MAFB MALL MAN1A2 MAP1LC3B MAP4K2 MAPK11 MAPK12 MAPK3 MAPK6 MARK3 MARVELD3 MBNL1 MC1R MCHR1 MCHR2 MCM10 MCM2 MCOLN3 MECOM MED1 MEIS2 MELTF MEST MGMT MICA MIEN1 MKNK1 MKX MLNR MLX MLXIP MMD MME MOXD1 MPHOSPH6 MRPL16 MRPL28 MSC MST1R MSX1 MT1A MT1F MT1G MTHFR MYB MYBL2 MYCL MYH6 MYH7 MYO10 MYO1F MYO3A MYOD1 MYOZ1 NAGS NAIF1 NCOA2 NCOR2 NDC80 NDRG4 NDUFAF6 NDUFS5 NEFH NEFM NEK3 NETO2 NEUROG1 NEUROG2 NFE2L3 NFIX NGB NHEJ1 NHERF2 NHLRC1 NIPAL1 NKX2-1 NKX2-8 NLE1 NLRP14 NMBR NMI NMU NNAT NOP16 NOTCH3 NPBWR1 NPDC1 NPR3 NPTX2 NR2E1 NR2F2 NRDE2 NRG1 NRN1 NRSN1 NT5DC3 NTSR1 NUP155 NXN OCLN OLFML2B OMG ONECUT2 OPRM1 ORAI2 OTOP3 OTOS OTULINL OTX1 OXA1L P2RX6 PABPC1 PAPOLG PAPPA PARP3 PARVA PAWR PAX1 PAX2 PAX5 PAX8 PBX4 PCDH8 PCDHAC1 PCDHB15 PCDHB2 PCDHGB4 PCDHGB7 PCSK1 PDE4C PDE8B PDLIM4 PDLIM7 PDX1 PDZK1IP1 PENK PER3 PGBD5 PHLDA2 PHOX2A PIK3R1 PIPOX PITX2 PITX3 PKD1 PKD2 PKDREJ PKMYT1 PKP2 PLCD1 PLEKHB1 PLEKHF1 PLIN3 PLK1 PLK2 PMAIP1 PNMA2 POMGNT1 POU4F1 POU4F2 POU4F3 PPIG PPP1R2 PPP2R3A PRDM1 PRDM14 PREPL PRG2 PRICKLE1 PRKCG PRKCH PRKCZ PRKN PRMT8 PROCA1 PRPF40B PRPH PRSS12 PRSS16 PRSS27 PRXL2A PSCA PSD4 PSMA7 PTGDS PTGER1 PTGER2 PTGER3 PTGS2 PTH2R PTHLH PTK7 PTPN18 PTPN9 PTPRN2 PTPRR PUM1 PVALB QTGAL QTRT1 RAB20 RAB22A RAB29 RAB32 RAB37 RAB3B RAB4A RAD51D RALA RALBP1 RASL10A RASL12 RASSF1 RAX RBAK RBM15B RBP4 RBPJL RCN3 REEP1 REEP6 REPIN1 RFC3 RFLNA RFX6 RGCC RGPD5 RGS10 RGS5 RHBDD1 RHOT2 RHPN2 RIBC2 RIOX2 RIPPLY3 RLN1 RLN2 RNF141 RNF149 RNLS ROM1 ROR2 RPH3A RPL12 RPL31 RPL36 RPL38 RPL39L RPL6 RPL7A RPL7L1 RPL9 RPP21 RPS15 RPS18 RPS6KA1 RPS6KL1 RPUSD3 RRAS RSPH9 RTBDN RUNDC3A RUNX2 RUNX3 RXFP3 S100A13 SALL4 SAMHD1 SCAP SCARA5 SCARF2 SCGN SCN3B SCN4B SCNM1 SCO1 SCTR SCUBE1 SDC4 SENP1 SESN2 SET SFRP1 SGCB SH2B3 SH2D3C SHKBP1 SHOX2 SIDT1 SIM1 SIRT6 SIX1 SIX3 SLC10A4 SLC12A5 SLC13A5 SLC16A10 SLC18A2 SLC22A11 SLC25A1 SLC25A10 SLC25A24 SLC26A5 SLC2A4 SLC30A3 SLC35A4 SLC35F2 SLC37A1 SLC39A2 SLC39A3 SLC43A3 SLC5A8 SLC7A10 SLC7A9 SLCO4A1 SMARCAD1 SMCR8 SMOC2 SMPD3 SMTN SNAP29 SNCAIP SNCB SNN SNORC SNRNP200 SNRPB SNX33 SNX9 SOCS1 SOCS2 SOFU1 SOX1 SOX11 SOX14 SOX17 SOX2 SOX21 SP110 SP8 SPAG6 SPATA18 SPATA6L SPC25 SPDYA SPMIP5 SPOCD1 SPSB4 SRARP SRSF7 SSBP4 SSNA1 SSRP1 SST STAU1 STEAP1 STEAP3 STEAP4 STK17A STK3 STK32B STK32C STRA6 STUB1 STX11 SULT4A1 SUMO3 SYK SYN2 SYNC SYNJ2 SYNM TAC1 TAFA4 TAL1 TAOK2 TBL2 TBX2 TBX20 TBX21 TBX3 TBX5 TBXT TCAP TCERG1L TCF15 TCF19 TCF21 TEKT3 TENT5B TES TET1 TEX261 TFCP2L1 TFPI2 TGFBR2 THBS1 THEM6 THY1 TINCR TIRAP TLE6 TLR2 TLX3 TM6SF1 TMBIM1 TMCO4 TMEM121B TMEM41A TMEM44 TMEM51 TMEM52 TMEM59 TMEM98 TMOD2 TMPRSS6 TNFRSF10A TNFRSF10D TNFRSF11A TNFRSF13C TNFRSF1B TNFRSF9 TNS3 TOB1 TOMM20L TP73 TPTE TRAPPC1 TRAPPC12 TRDMT1 TRIM14 TRIM36 TRIM58 TRIM59 TRIM74 TRIP10 TRMU TRPA1 TRPV3 TRPV4 TSACC TSPAN13 TSPAN2 TSPYL5 TTLL7 TUBB3 TUBB6 TUBGCP2 TUBGCP6 TUFT1 TWIST1 TXNDC15 UBE2J1 UBE2L3 UBFD1 ULBP1 UNG USH1C USP4 USP54 VAV3 VAX1 VAX2 VCF1 VGF VGLL2 VHL VRTN VWA2 WARS1 WDR41 WEE1 WHRN WNK2 WNT5B WT1 WWTR1 XIRP1 XKR6 XRCC3 YTHDC1 ZDHHC24 ZDHHC5 ZFP41 ZFPM1 ZIC1 ZIC2 ZIM2 ZMYM2 ZMYND12 ZMYND15 ZNF107 ZNF133 ZNF134 ZNF154 ZNF177 ZNF197 ZNF236 ZNF300 ZNF354C ZNF385D ZNF416 ZNF471 ZNF497 ZNF502 ZNF530 ZNF540 ZNF544 ZNF549 ZNF551 ZNF560 ZNF575 ZNF577 ZNF667 ZNF688 ZNF83 ZNF875 ZNG1A ZSCAN12

Column: pone.0150624.s005.xlsx-Sheet1-Unnamed_0
Caption: However, we failed to find any motifs shared by at least three regions (see **S2 Table**)  The results of enrichment analysis for negatively correlated aging related genes.The negatively correlated genes from four tissues were studied for transcriptional regulators using enrichment analysis.(XLSX)  Click here for additional data file
Genes (18): ARID3A CEBPA CTCF FOXF2 FOXI1 FOXO3 HNF1A HOXA5 IRF1 MEF2A NFIL3 NKX3-1 NR3C1 REST SOX9 SP1 SRY TBP
